Paper: PMC3037901
Gene lists read by software from the paper's tables and supplementary files (Rummagene). Names were converted to human gene symbols, whatever the organism studied; row order is not kept.

Column: 1471-2164-12-49.nxml--Group
Caption: tomato (aldehyde dehydrogenase), and their role in detoxification of reactive oxygen species (GST), respectively [5**4**]  List of putatively interacting genesALDH2GST1SODCATPPPDNMT1HISTSugar TransporterPKPSK1
Genes (6): A4GALT ALDH2 CAT DNMT1 SOD1 TAOK2
